Gene lists read by software from the paper's tables and supplementary files (Rummagene). Names were converted to human gene symbols, whatever the organism studied; row order is not kept.

Genes (20): ACKR1 CALCRL CD34 CDH5 ENG FLT1 FN1 ICAM2 INMT KDR LHX6 LIFR NOS3 PECAM1 RAMP2 SOX7 TIE1 VCAM1 VEGFA VWF
Column: mmc4.xlsx-Generic_ECs-Gene

Genes (13): CD163 CD5L CD68 CLEC4F ID1 ID2 ITGAM LYZ MARCO PTPRC S100A8 TIMD4 VSIG4
Column: mmc4.xlsx-Kupffer_Macrophage-Gene

Genes (12): ACTA2 COL1A1 CSPG4 DES HAND2 HGF LRAT LUM PDGFRA PDGFRB RBP1 RELN
Column: mmc4.xlsx-Stromal_Perivascular-Gene

Genes (17): CCL4L2 CCL5 CD2 CD3D CD3E CD52 CD69 DUSP2 GZMA GZMK IFNG IL32 IL7R JUNB LTB NCOR2 PYHIN1
Column: mmc4.xlsx-T_cell-Gene

Genes (8): CD14 CD36 F8 FCGR2B LYVE1 MCAM PECAM1 STAB2
Column: mmc4.xlsx-Canonical_LSEC-Gene

Genes (39): ADAM23 AQP1 C1QB C7 CAV1 CCN2 CCND1 CD320 CD36 CLDN5 CLEC14A CTSL DLL4 EFNB2 ETS1 F8 FCGRT GATA2 HES1 HPGD IFITM1 IGFBP7 IL33 JAM2 LAMA4 LGMN LTBP4 MEIS1 MGP MSR1 NTN4 PLVAP RAMP3 SLC40A1 SLCO2A1 SOX17 SOX18 SPARCL1 TM4SF1
Column: mmc4.xlsx-Zone_1_LSEC-Gene

Genes (10): BMP2 CCND1 CD14 ECM1 FCGR2B ICAM1 LYVE1 MRC1 SELP STAB2
Column: mmc4.xlsx-Zone_2_3_LSEC-Gene

Genes (35): ACKR5 ACP5 ANGPT2 C1QTNF1 CCL14 CCL23 CDH13 CLEC1B CLEC4G CLEC4M CRHBP CTSL CXCL16 DNASE1L3 EGFL7 EHD3 EMCN ESAM FABP4 FCN2 FCN3 GATA4 KIT LDLR MCAM NR1H3 NTN4 OIT3 RSPO3 SCARB2 STAB1 THBD TMEM255B WNT2 WNT9B
Column: mmc4.xlsx-Zone_3_LSEC-Gene

Genes (20): ADM BST1 CALML4 CD200 CD209 CDH5 CLEC4M DPP4 F11R FZD3 FZD5 FZD9 HBEGF JAM3 JUP NR5A2 PLXNC1 SLC39A8 SLC43A2 VWA1
Column: mmc4.xlsx-Other_LSEC-Gene

Genes (834): AAMDC ABI3 ABRACL ACAT2 ACOT7 ACTB ACTG1 ACTL6A ACTN4 ACTR2 ACVRL1 ACYP1 ADAM15 ADAMTS6 ADGRF5 ADGRL4 ADRB1 AIF1L AK2 AKR7A2 AKT3 ALYREF ANAPC11 ANKRD40 ANLN ANP32B ANP32E ANXA1 ANXA2 AOPEP AP1B1 AP1M1 AP1S2 APLN APLNR APLP2 AQP1 ARHGAP11A ARHGAP11B ARHGAP27 ARHGAP35 ARHGAP4 ARHGEF15 ARL6IP1 ARL6IP4 ARL6IP6 ARPC5 ARPP19 ARSJ ASAP2 ASF1B ASPM ASXL1 ATAD2 ATAD5 ATL3 ATP11C ATP13A3 ATP1B3 ATP2A3 ATP5F1E ATP5MK ATP6V0E2 AURKA AURKAIP1 AURKB AZIN1 BANF1 BAZ1B BCAM BCL2L12 BCL6B BIRC5 BLOC1S1 BMPR2 BRCA1 BRCA2 BUB1B BUB3 C18orf54 C19orf33 C1QTNF6 C21orf58 C8orf88 CACYBP CALCRL CALM1 CALM2 CALM3 CALU CANX CAPG CARHSP1 CAV1 CAVIN1 CAVIN3 CBFB CBX3 CBX5 CCDC167 CCDC18 CCDC34 CCDC88C CCNA2 CCNB1 CCNB2 CCND1 CCNE2 CCNF CCP110 CD109 CD164 CD34 CD44 CD46 CD53 CD81 CD93 CD99 CD99L2 CDC20 CDC25B CDC50A CDCA2 CDCA3 CDCA4 CDCA5 CDCA8 CDH5 CDK1 CDK17 CDK2AP1 CDK2AP2 CDK5RAP2 CDKN2C CDKN2D CDKN3 CDT1 CENPA CENPE CENPF CENPH CENPK CENPM CENPN CENPQ CENPU CENPW CEP152 CEP55 CEP78 CFAP20 CFL1 CGNL1 CHAF1A CHM CIP2A CIT CKAP2 CKAP2L CKAP5 CKLF CKS1B CKS2 CLIC1 CLIC4 CLPTM1L CLSPN CLTA CMC2 CNIH4 CNOT1 COL15A1 COL18A1 COL4A1 COL4A2 COMMD4 COQ2 COX20 COX6C COX7A2 COX7B COX8A CPSF7 CPXM2 CRIP1 CRIP2 CRYBG3 CS CSE1L CSRP1 CSTB CTCF CTNNA1 CTSZ CYB5B CYB5R3 CYRIB DAG1 DAZAP1 DBI DCPH1 DCTN3 DDAH2 DDX39A DEK DENND5A DEPDC1 DHCR24 DHFR DHX30 DIAPH1 DIAPH3 DIPK1B DLGAP5 DNAJC21 DNAJC9 DNMT1 DPM2 DPYSL2 DSN1 DSTN DTYMK DUSP3 DUT DYNC2I2 DYNLL1 DYNLRB1 DYSF E2F1 E2F2 E2F7 EBF1 EBP ECE1 ECM1 ECT2 EFNB2 EGFL7 EHD2 EID1 EIF1AY EIF4G2 EIF5A ELAVL1 ELOB ELOVL1 EMC9 EMD EMP1 EMP3 ENG ENTPD1 ENY2 EPHA2 ERO1A ESAM ESCO2 ESYT1 ETV4 EXOC6 EZH2 EZR F11R FADD FADS1 FADS2 FAM111A FAM111B FAM89A FANCA FANCI FAR1 FASN FBXO5 FDFT1 FDPS FEN1 FES FGD5 FKBP1A FKBP9 FLOT2 FOXM1 FURIN GAP43 GAPDH GATA2 GBE1 GFUS GGCT GGH GINS1 GINS2 GIT1 GJA4 GJA5 GJC1 GMNN GNAI2 GNAS GNB1 GNG5 GNPTAB GPSM2 GPX4 GRK6 GTSE1 GUCD1 GUSB H1-10 H1-2 H1-3 H1-4 H2AC20 H2AJ H2AX H2AZ1 H2AZ2 H4C3 HACD3 HAGH HAUS2 HCFC1 HDGF HELLS HES4 HEY1 HHEX HINT1 HINT2 HIP1 HJURP HK1 HMGA1 HMGA2 HMGB1 HMGB2 HMGB3 HMGCR HMGCS1 HMGN1 HMGN2 HMMR HNRNPA2B1 HNRNPA3 HNRNPAB HNRNPUL2 HOPX HOXB7 HP1BP3 HPRT1 HSBP1 HSP90AA1 HSPB1 HSPE1 ICMT IDH2 IDI1 IER3IP1 IER5 IFNAR1 IGF2 IGFBP2 IGFL2 IL3RA IPO5 IQGAP1 IQGAP3 ITGA2 ITGA3 ITGA6 ITGAE ITGB1 ITGB4 ITPR3 ITPRID2 JAG1 JAG2 JPT1 KCTD12 KCTD9 KDR KIAA1671 KIF11 KIF14 KIF15 KIF20A KIF20B KIF22 KIF23 KIF26A KIF2C KIF4A KIF5B KIFC1 KL KLF13 KLF2 KLHL42 KNL1 KNSTRN KPNA2 KTN1 LAMA5 LAMC1 LBR LDLR LEPR LGALS1 LIG1 LMF2 LMNA LMNB1 LMNB2 LMO7 LRP6 LRRC8A LRRC8C LSM3 LSM4 LSM5 LSS LYL1 MACROH2A1 MAD2L1 MAD2L2 MALL MAP1B MAP4K2 MAP7D1 MAPK1 MAPRE1 MASTL MAZ MBNL1 MBOAT7 MCAM MCM3 MCM4 MCM6 MCM7 MCUB MELK MGAT4B MICOS10 MIS18BP1 MKI67 MMAB MMP15 MND1 MPHOSPH9 MRPL33 MRPL51 MSMO1 MSN MTDH MTMR12 MVD MVK MXD3 MYBL2 MYEF2 MYH9 MYL12B MYL6 MYO1C MZT1 MZT2A MZT2B NAA10 NAA38 NAGA NAV2 NCAPD2 NCAPD3 NCAPG NCAPG2 NCAPH NCAPH2 NCKAP1 NDC1 NDC80 NDUFAF3 NDUFB1 NDUFB3 NDUFB6 NDUFB7 NDUFC2 NEDD8 NEK2 NELFB NES NFATC2IP NHERF2 NID1 NME2 NONO NPR1 NQO1 NRAS NRM NSD2 NUCKS1 NUDCD2 NUDT1 NUDT21 NUF2 NUP50 NUSAP1 OCIAD2 ORC6 ORMDL2 OSBPL8 PA2G4 PAICS PAK4 PAQR4 PARPBP PARVB PBK PCBD1 PCDH12 PCLAF PCNA PCSK5 PDGFB PDZD11 PEA15 PECAM1 PEDS1 PFN1 PGAM1 PGP PHF19 PHIP PHTF1 PIF1 PIK3C2B PIMREG PIN1 PKIG PKM PKMYT1 PKN1 PKN3 PLAU PLCL1 PLEC PLK1 PLK2 PLK4 PLP2 PLXND1 PMVK POC1A PODXL POGLUT3 POLD3 POLR2L POMP PPDPF PPIA PPM1F PPM1G PPP1CA PPP1R18 PRADC1 PRC1 PREX1 PRKDC PROCR PRPF8 PRR11 PRXL2B PRXL2C PSIP1 PSMA7 PSMC3 PSMC3IP PSMD2 PSRC1 PTGES3 PTMA PTMS PTP4A3 PTPA PTPRA PTPRE PTTG1 PTTG1IP PXMP4 QKI RAB1B RABL6 RAC1 RACGAP1 RAD21 RAD23A RAD51 RAD51AP1 RALA RALGAPB RALY RAMP2 RAN RANBP1 RANGAP1 RAPGEF5 RASIP1 RB1 RBBP7 RBBP8 RBX1 RCC2 RECQL REEP4 RFC3 RFLNB RFWD3 RGS3 RHEB RHNO1 RHOA RHOC RIOK3 RIPOR1 RNASE1 RNASEH2A RNASEK RNF126 RNF26 RNPEPL1 ROMO1 RP2 RPA1 RPA3 RPL39L RPN1 RPN2 RPP21 RPS6KA2 RRAS RRM1 RRM2 RTN3 RTN4 RUSC1 RUVBL1 S100A16 S100A3 S100A4 S100A6 S1PR4 SAC3D1 SACK1D SAE1 SAMD1 SAPCD2 SCD SCLT1 SCML1 SEC22C SELENOW SEMA3G SENP1 SERPINE2 SESTD1 SET SGCB SGO1 SGO2 SH2B3 SH3BGRL3 SH3KBP1 SHCBP1 SHE SIVA1 SKA1 SKA2 SKA3 SLC14A1 SLC1A4 SLC25A24 SLC25A5 SLC2A4RG SLC38A2 SLC39A10 SLC44A2 SLC48A1 SLC6A6 SLC71A2 SLIRP SMAGP SMC1A SMC2 SMC3 SMC4 SMG1 SMS SNRPB SNRPD1 SNRPD2 SNRPG SNX14 SORBS2 SORBS3 SORT1 SOX13 SOX18 SPATA33 SPC24 SPC25 SPCS3 SPDL1 SPINK5 SPRY4 SPTAN1 SPTBN1 SQLE SRD5A3 SREBF2 SRGAP2B SRP14 STAG1 STK25 STMN1 STRN4 SULF1 SULT1B1 SUMO3 SUN2 SUZ12 SVIP SYNE2 SYT11 TACC3 TAGLN2 TALDO1 TBC1D1 TBC1D4 TBX3 TCF19 TEAD4 TECR TEDC1 TES TFDP1 TGFBR2 THSD7A TK1 TLNRD1 TM4SF18 TMA7 TMBIM6 TMEM106C TMEM109 TMEM123 TMEM201 TMEM237 TMEM97 TMPO TMSB10 TMX1 TOP2A TPM3 TPM4 TPX2 TRAK1 TRIM28 TRIM59 TRIOBP TRIP13 TROAP TSPAN13 TSPAN2 TSPAN9 TTK TTL TTLL7 TTYH3 TUBA1A TUBA1B TUBA1C TUBB TUBB2A TUBB2B TUBB4B TUBB6 TUBG1 TXNDC17 TYMS UACA UBA1 UBALD2 UBB UBE2C UBE2D2 UBE2S UBE2T UBL5 UBL7 UBXN2A UHRF1 UQCC2 UQCRQ USP1 UTRN VAMP3 VAMP5 VEGFC VEZF1 VMA21 VPS26A VPS35 VRK1 WDR1 WDR54 WDR76 WEE1 XPO1 XPR1 YIF1B YWHAB YWHAE YWHAH YWHAQ YWHAZ ZDHHC12 ZDHHC20 ZFP91 ZNF367 ZWILCH ZWINT
Column: mmc6.xlsx-Generic_endothelial_cell_1-gene

Genes (858): A2M ABHD17A ABI3 ABI3BP ABLIM1 ABRACL ACAT2 ACLY ACOT7 ACTB ACTG1 ACTN4 ACTR2 ACTR3 ACVRL1 ADAM15 ADAMTS6 ADAMTS9 ADCY4 ADGRF5 ADGRL4 ADRB1 AFDN AGPAT1 AHNAK AIDA AIF1L AK1 ANAPC11 ANKRD40 ANO6 ANP32A ANXA1 ANXA2 ANXA5 ANXA6 ANXA7 AOPEP AP1S2 AP2B1 APLN APLNR APLP2 APP APRT AQP1 ARC ARF1 ARF3 ARHGAP27 ARHGAP29 ARHGAP4 ARHGDIA ARHGEF12 ARHGEF15 ARHGEF3 ARL2BP ARL6IP5 ARPC1B ARPC3 ARPC4 ARPC5 ARPP19 ARSJ ASAP2 ASS1 ATF3 ATL3 ATOX1 ATP11C ATP13A3 ATP1A1 ATP1B3 ATP2A3 ATP2B4 ATP5F1E ATP5IF1 ATP5ME ATP5MF ATP5MK ATP5PF ATP6AP1 ATP6AP2 ATP6V0E1 ATP6V1D ATP6V1E1 ATP8B1 AURKAIP1 AZIN1 B4GALT5 BAALC BANF1 BCAM BCAP31 BCL2L1 BCL6B BLOC1S1 BMPR2 BOK BRI3 BSG C19orf33 C19orf53 C1QTNF3 C1QTNF6 C1orf115 C1orf54 CAB39 CALCRL CALM1 CALM2 CALU CAMK1 CANX CAP1 CAPN2 CAPNS1 CAPZA1 CARHSP1 CASKIN2 CAVIN1 CAVIN3 CCDC124 CCDC167 CCDC3 CCDC69 CCDC85B CCM2L CCND1 CCNY CD109 CD151 CD164 CD34 CD36 CD44 CD46 CD53 CD55 CD58 CD59 CD79B CD81 CD9 CD93 CD99 CDC37 CDC42 CDC50A CDH5 CDK2AP1 CDK2AP2 CDKN2D CFL1 CFLAR CGNL1 CHD3 CHMP4B CIAO2B CITED4 CLASP2 CLDN15 CLEC3B CLIC1 CLIC4 CLPTM1 CLPTM1L CLTB CLTC CMTM6 COL15A1 COL18A1 COL4A1 COL4A2 COMMD7 COPS9 COX14 COX16 COX17 COX5A COX5B COX6A1 COX6B1 COX6C COX7A2 COX7B COX8A CPNE2 CPXM2 CREM CRIP1 CRIP2 CSF2RB CSRP1 CSTB CTNNA1 CTNND1 CTSB CTSZ CTTN CXCL12 CYB5B CYB5R3 CYFIP1 CYSTM1 CYTH1 CYYR1 DAB2 DAG1 DBI DBNL DCTN1 DDA1 DDAH2 DENND5A DHCR24 DHH DIAPH1 DIPK1B DLGAP4 DOCK4 DPYSL2 DPYSL3 DST DSTN DUSP22 DUSP3 DUSP5 DYNC1H1 DYNLL1 DYNLRB1 DYNLT3 DYSF EBF1 ECE1 ECM1 EFHD2 EFNB1 EFNB2 EGFL7 EGLN2 EHBP1L1 EHD2 EHD4 EIF4G2 EIF5A EIF6 ELK3 ELOB ELOVL1 ELOVL5 EMCN EMP1 EMP3 ENG ENO1 ENTPD1 EPAS1 ERC1 ERG ERG28 ERGIC1 ESAM ESYT2 EVA1B EXOC6 EZR F11R FADS1 FADS2 FAM167B FAM171B FAM219A FAM50A FAM89A FASN FDFT1 FDPS FEZ2 FGD5 FGF12 FGL2 FIS1 FKBP1A FKBP2 FLNA FLNB FLOT1 FLOT2 FLT1 FOSB FSCN1 FURIN FUT8 FXYD5 FXYD6 GABARAPL2 GADD45GIP1 GAPDH GBE1 GIMAP6 GIT1 GJA4 GJA5 GJC1 GLIPR2 GLRX GLUD1 GLUL GNA11 GNAI2 GNAS GNB1 GNB2 GNPTAB GPRC5B GRN GSN GTF2I H1-0 H1-10 H2BC21 HAGH HCRT HDAC5 HDAC7 HEG1 HEY1 HHEX HINT1 HINT2 HIP1 HLX HM13 HMGA1 HMGA2 HMGCS1 HMOX2 HOPX HOXB7 HSBP1 HSD17B12 HSP90B1 HSPA12B HSPA5 HSPB1 HSPE1 HSPG2 HYAL2 ICAM2 IDI1 IER2 IER5 IFITM2 IFITM3 IGF2 IGFBP2 IGFL2 IL2RG IL32 IL3RA IL6ST ILK INPP5A INPP5K IQGAP1 ITGA2 ITGA3 ITGA5 ITGA6 ITGA8 ITGAV ITGB1 ITGB4 ITPR3 ITPRID2 JAG1 JAG2 JUN JUND KCNN3 KCTD12 KDR KIAA1671 KIF1C KIF26A KITLG KLC1 KLF10 KLF13 KLF2 KLF4 KLF6 KLHL24 KLHL6 KRTCAP2 LAMA5 LAMB2 LAMC1 LAMP1 LAMTOR2 LAMTOR4 LAMTOR5 LAPTM5 LBH LDLR LEPROT LIMCH1 LIMS2 LINGO1 LMBRD1 LMCD1 LMNA LMO2 LMO7 LRRC32 LRRC8A LRRFIP1 LSR LSS LTBP1 LTBP3 LYL1 LYVE1 MACF1 MAFK MAGT1 MALL MAP1B MAP1LC3B MAP3K11 MAP4 MAP4K2 MAP7D1 MAPK11 MAPK3 MAPRE1 MBNL1 MBOAT7 MCAM MDFIC MECOM MEF2A MEIS2 MGST3 MICOS10 MICOS13 MIDN MIEN1 MIF MMAB MMP15 MMP24OS MMRN2 MPG MRPL17 MRPL28 MRPL33 MRPL36 MRPL41 MRPL52 MRPL54 MRPS34 MSMO1 MSN MT-ND4L MTDH MTLN MTPN MVD MXRA7 MYADM MYEF2 MYH9 MYL12B MYL6 MYO1C MYO1E NAA10 NAA38 NCKAP1 NCOR2 NDFIP1 NDUFA1 NDUFA11 NDUFA12 NDUFA13 NDUFA3 NDUFAB1 NDUFAF3 NDUFB1 NDUFB10 NDUFB2 NDUFB3 NDUFB4 NDUFB6 NDUFB7 NDUFC1 NDUFC2 NDUFS5 NDUFS6 NDUFS7 NDUFS8 NEDD8 NEDD9 NENF NES NFAT5 NHERF2 NIBAN2 NICOL1 NLK NME2 NOP10 NOS3 NOTCH1 NPAS2 NPDC1 NPR1 NPTN NQO1 NRAS NT5E NTHL1 NUDT14 NUMB NUTF2 OAZ1 OCIAD2 OGDH OLFM3 OPTN ORAI1 ORMDL2 OSBPL8 OTUD1 PALM PARVB PBX1 PCBD1 PCDH1 PCDH12 PCMTD1 PDCD6IP PDGFB PDIA4 PDLIM4 PDLIM5 PDLIM7 PEA15 PECAM1 PEDS1 PET100 PFDN4 PFN1 PGAM1 PGM2 PHLDB1 PI16 PIEZO1 PIGT PIN1 PITPNA PITPNM1 PKIG PKM PKN1 PLAU PLCG1 PLEC PLEKHA1 PLEKHB2 PLEKHG1 PLEKHG5 PLK2 PLOD1 PLP2 PLS3 PLXNA2 PLXND1 PNP PNPLA6 PODXL POLR2J POLR2L POMP PPA1 PPIA PPM1F PPP1CA PPP1R14A PPP1R14B PPP1R9B PPP2CB PRDX1 PRDX5 PREX1 PRKAR1A PRKCH PROCR PRR7 PRSS23 PSENEN PSMA7 PSMB6 PSMD7 PTHLH PTMS PTP4A3 PTPN14 PTPRA PTPRE PTPRM PTTG1IP PXDN QKI RAB11A RAB1B RAB31 RAB5B RAB6A RAB7A RAC1 RALA RAMP2 RAPGEF1 RASGRF2 RASGRP3 RASSF3 RB1 RBPMS RBX1 RCAN1 RFLNB RGL2 RGS3 RHBDF1 RHOA RHOB RHOC RHOG RIN2 RIN3 RIPOR1 RIT1 RNASE1 RNASEK RNF11 RNF181 RNF7 RNPEPL1 ROBO4 ROMO1 RPL17 RPN1 RPS6KA2 RPS6KA3 RRAS RTL8C RTN4 S100A10 S100A11 S100A16 S100A3 S100A4 S100A6 S100P S1PR1 SAMD4A SCAMP3 SCAND1 SCD SCML1 SCP2 SDCBP SEC11C SEC61G SELENOK SELENOT SELENOW SEMA3G SEMA7A SERF2 SERINC1 SERINC3 SERPINE2 SERPINH1 SFXN3 SGK1 SH2B3 SH3BGRL3 SH3PXD2A SHE SHISA5 SHKBP1 SHROOM4 SIGIRR SKI SKP1 SLC14A1 SLC18B1 SLC27A3 SLC35E4 SLC38A2 SLC39A10 SLC44A2 SLC48A1 SLC6A6 SLCO2A1 SLIRP SLK SMAGP SMIM29 SMS SNRPD2 SOD1 SORBS2 SORT1 SOX17 SOX18 SOX5 SPCS3 SPIN4 SPRY4 SPTAN1 SPTBN1 SQLE SREBF2 SRP14 SSH2 SSUH2 ST8SIA4 STARD4 STING1 STK25 STMN1 STMP1 STX12 STX7 STXBP1 SULF1 SULT1B1 SUN1 SYNE1 SYNGR2 SYNPO SYT11 TAGLN2 TAMALIN TAPBP TBC1D1 TBC1D4 TBC1D9 TBCB TBX3 TBXA2R TCN2 TCTA TECPR1 TEK TES TGFBR1 TGFBR2 THBD THSD7A TIE1 TIMM8B TIMP2 TIMP3 TLE5 TLNRD1 TM4SF1 TM9SF2 TMA7 TMBIM1 TMBIM6 TMC6 TMED9 TMEM109 TMEM14A TMEM160 TMEM184B TMEM47 TMEM50A TMEM50B TMOD3 TMTC1 TMX4 TNFRSF25 TNS3 TOMM5 TP53INP2 TPD52L2 TPI1 TPM3 TPP1 TPRG1L TPST2 TRAK1 TRAPPC1 TRIB1 TRIM2 TRIM28 TRIM8 TRIOBP TRMT112 TRNP1 TSC22D1 TSPAN13 TSPAN2 TSPAN3 TSPAN9 TSPO TTC9 TTLL7 TTYH3 TUBA1A TUBB2A TXN TXNDC17 UACA UBA1 UBALD2 UBE2F UBE2J1 UBE2M UBL5 UNC5B UQCC2 UQCR11 UQCRQ UTRN VAMP3 VAMP5 VAMP8 VASH1 VASP VAT1 VCP VEGFC VOPP1 VPS28 VPS29 VPS35L WARS1 WDR1 WDR83OS WWTR1 XPR1 YWHAB YWHAE YWHAH YWHAQ YWHAZ ZC3HAV1 ZFHX3 ZNHIT1 ZYX
Column: mmc6.xlsx-Generic_endothelial_cell_2-gene

Genes (307): A2M ABHD17A ABLIM1 ACTN4 ACTR2 ACVRL1 ADAM15 ADAMTS6 ADAMTS9 ADGRF5 ADGRL4 AFAP1L1 AFDN AIF1L AK1 ANP32A ANXA2 AOPEP APLNR APLP2 AQP1 ARGLU1 ARHGAP29 ARHGEF12 ARHGEF15 ARID3A ASAP2 ATP13A3 ATP5F1E BCAM BCL6B BRI3 BTG1 C1orf115 C1orf54 CALCRL CALM1 CAPN2 CARHSP1 CAV1 CAV2 CAVIN1 CCDC85B CCDC88C CCND1 CCNY CD109 CD34 CD36 CD44 CD46 CD81 CD93 CDC42 CDH5 CDK2AP1 CFL1 CFLAR CGNL1 CHRM3 CLIC1 CLIC4 CLIC5 COBLL1 COL15A1 COL18A1 COL4A1 COL4A2 COX14 CPNE2 CRIP2 CRYBG3 CSTB CTTN CXCL12 CYB5R3 CYYR1 DBI DDX17 DHCR24 DIPK1B DIPK2B DLGAP4 DOCK4 DPYSL2 DST DSTN DUSP3 DYNC1H1 EBF1 ECE1 EDN1 EFCAB14 EFNB2 EGFL7 EIF4G2 ELK3 ELMO1 ELOVL1 ENG ENTPD1 EPAS1 ERG28 ESAM EXOC6 EZR FADS1 FADS2 FAM89A FASN FDFT1 FDPS FGD5 FKBP1A FLI1 FMNL3 FOXP1 FSCN1 FXYD6 GALNT18 GJA4 GLUL GNAI2 GNAS GNB1 GNG11 GPRC5B GTF2I HDAC7 HECW2 HEG1 HLX HMGCR HMGCS1 HOPX HSPA12B HSPG2 ICAM2 IGF2 IGF2BP2 IGFBP2 IGFL2 IL32 IL6ST IQGAP1 ITGA2 ITGA5 ITGA6 ITGB1 ITPKB ITPRID2 JAG2 JAM3 KDR KIAA1671 KIF26A KIF5B KITLG KLF2 KLF6 KTN1 LAMA5 LAMC1 LBH LDLR LIMCH1 LMO2 LPP MACF1 MAP1B MAP3K11 MAP4K2 MAP4K4 MARCKSL1 MBNL1 MCAM MECOM MEF2A MEIS2 MEOX2 MFNG MMP15 MPPED2 MSMO1 MSN MTDH MYEF2 MYH9 MYL6 MYO1C NAA10 NCKAP1 NEDD9 NES NHERF2 NID2 NOTCH1 NPDC1 NPR1 NQO1 NUDT14 OCIAD2 OPTN PBX1 PCDH12 PCDH17 PDGFB PEA15 PECAM1 PEDS1 PKIG PKN1 PLCG1 PLEC PLEKHA1 PLK2 PLS3 PLXND1 PODXL PPM1F PRCP PREX1 PRND PSMA7 PTMA PTMS PTP4A3 PTPRM PXDN QKI RAMP2 RAPGEF1 RAPGEF5 RASGRP3 RB1 RCAN1 RFLNB RGS3 RHOA RHOB RHOC RIN2 RNF145 ROBO4 RPS6KA2 RTN4 S100A16 S100A4 S100A6 SCD SELENOW SEMA3G SH2B3 SHE SHROOM4 SIPA1L2 SLC14A1 SLC38A2 SLC39A10 SLC44A2 SLC6A6 SLFN5 SMS SORBS2 SOX18 SOX7 SPTAN1 SPTBN1 SQLE STING1 STMN1 SYT11 TAGLN2 TBC1D1 TBX3 TCF4 TECPR1 TGFBR2 THBD TIE1 TLE5 TLNRD1 TM4SF1 TM4SF18 TMEM184B TMSB10 TPM3 TPPP3 TRIM2 TSPAN13 TSPAN18 TTYH3 TUBA1A TUBB2B TUSC3 UACA UNC5B UTRN VAMP5 VASH1 VAT1 VEGFC WASF2 WDR1 YWHAB YWHAE YWHAH
Column: mmc6.xlsx-Generic_endothelial_cell_3-gene

Genes (566): A2M ABHD17A ABI3BP ABLIM1 ACLY ACTN4 ACTR2 ACTR3 ACVRL1 ADAM15 ADAM17 ADAMTS6 ADAMTS9 ADARB1 ADCY4 ADGRF5 ADGRL4 AFDN AGPAT1 AHNAK AIDA AIF1L ANK3 ANO6 ANXA1 ANXA5 AOPEP APLN APLP2 APOL2 APP AQP1 ARC ARF1 ARF6 ARGLU1 ARHGAP27 ARHGAP29 ARHGAP4 ARHGEF15 ARHGEF3 ARL6IP4 ARL6IP5 ARPC1B ARPC5 ARPP19 ARSJ ASAP2 ATL3 ATP11C ATP13A3 ATP1A1 ATP1B3 ATP5F1E ATP5ME ATP5MK ATP6V1D ATP8B1 ATRX AZIN1 B4GALT5 BCAM BCL2L1 BCL6B BMPR2 BOK C19orf33 C19orf53 C1QTNF6 C1orf115 C5orf24 CADPS2 CALCRL CALM1 CAP1 CAPN2 CAPNS1 CASKIN2 CASP10 CAST CAVIN1 CAVIN3 CBX6 CCDC3 CCDC85B CCND1 CCNY CCSER2 CD109 CD151 CD164 CD34 CD44 CD46 CD53 CD55 CD58 CD59 CD81 CD93 CDC42 CDC50A CDH5 CDK2AP1 CDV3 CFLAR CGNL1 CHD3 CHMP4B CLASP2 CLIC1 CLIC4 CLTB CLTC CMTM6 COBLL1 COL15A1 COL4A1 COL4A2 COL5A2 COPS9 COX14 CPNE2 CPXM2 CRIP2 CRYBG3 CSF2RB CSNK1A1 CSNK2A2 CSRP1 CTNNA1 CTNNB1 CTNND1 CTSB CTSZ CTTN CXCL12 CYB5R3 CYFIP1 DAB2 DAB2IP DBI DDAH2 DDX17 DENND11 DENND5A DGKE DHCR24 DHH DIAPH1 DICER1 DIPK1B DLGAP4 DOCK4 DPYSL2 DPYSL3 DST DSTN DUSP3 DYNC1H1 DYNLRB1 EBF1 ECE1 EFNB2 EGFL7 EGLN2 EHBP1L1 EHD2 EHD4 EIF2AK4 EIF4G2 ELOVL1 ELOVL5 EMP1 EMP3 ENG ENTPD1 EPAS1 ERC1 ERG28 ESAM EXOC6 EZR FADS1 FADS2 FAM89A FASN FBXO34 FDFT1 FDPS FGD5 FGF12 FGF18 FGFR3 FGL2 FIS1 FKBP1A FLNA FLT1 FOSL2 FOXP1 FURIN FUT8 FXYD6 FYN FZD7 GABRA2 GATA2 GJA4 GJC1 GLIPR2 GLUL GNA11 GNAI2 GNAQ GNAS GNB1 GNPTAB GTF2I GUK1 HCRT HDAC7 HEG1 HEY1 HINT1 HMGA1 HMGA2 HMGCR HMGCS1 HOPX HSD17B12 HSPA12B HSPB1 HSPG2 ICAM2 IDI1 IER5 IGF2 IGF2BP2 IL32 IL3RA IMPG2 INSIG1 IQGAP1 ITGA2 ITGA3 ITGA5 ITGA6 ITGAV ITGB1 ITGB4 ITPR3 ITPRID2 ITSN2 JAG1 JAG2 JUND KCNN3 KCTD12 KDR KIAA1671 KIF26A KIF5B KITLG KLF13 KLF2 KLF4 KLF6 KLHL24 KLHL6 KTN1 LAMA5 LAMC1 LASP1 LDLR LEPROT LIMCH1 LIMS2 LINGO1 LMNA LMO2 LMO7 LRRC8A LRRFIP1 LSS LUZP1 LYL1 MACF1 MALL MAP1B MAP1LC3B MAP3K11 MAP4 MAP4K2 MAP4K4 MAP7D1 MAPK1 MBNL1 MBOAT7 MCAM MDFIC MECOM MEF2A MEIS2 MIDN MIEN1 MMP15 MMRN2 MPPED2 MRAS MRPL33 MSMO1 MSN MSRB3 MSX1 MT-ATP6 MT-CO2 MT-ND3 MT-ND4 MTDH MTPN MVD MXRA7 MYEF2 MYH9 MYL12B MYO1C MYO1E NAA10 NCKAP1 NDFIP1 NDUFC2 NEBL NEDD9 NENF NES NHERF2 NIBAN1 NIBAN2 NICOL1 NLK NOL4L NOP10 NPAS2 NPDC1 NPR1 NPTN NRAS NT5E NUDT14 NUMB NXN OCIAD2 OLFM3 OPTN ORAI1 OSBPL8 PALLD PALMD PANK3 PARVB PBX1 PCMTD1 PDCD6IP PDGFB PDLIM4 PDLIM5 PDLIM7 PEA15 PECAM1 PEDS1 PGAM1 PGM2L1 PHLDB1 PI16 PICALM PITPNM1 PKIG PKM PKN1 PLAG1 PLAU PLCG1 PLEC PLEKHA1 PLEKHB2 PLEKHG1 PLEKHG5 PLS3 PLXNA2 PNMA1 PODXL PPA1 PPM1F PPP1R14A PPP2CB PREX1 PRKAR1A PRKCH PRKX PROCR PRSS23 PTMS PTP4A3 PTPN14 PTPRA PTPRE PTPRM PTTG1IP PXDN QKI RAB11A RAB1B RAB31 RAB5B RAB6A RAC1 RAI14 RALA RALGAPB RAMP2 RAPGEF1 RASGRF2 RASSF3 RB1 RCAN1 RDH11 RGS3 RHOA RHOB RHOC RIPOR1 RIT1 RNF11 RNF145 ROBO4 ROCK2 RPS6KA2 RPS6KA3 RRAS RSPO3 RTN4 S100A16 S100A3 S100A4 S100A6 SCD SCML1 SCRN1 SDCBP SEC11C SELENOK SELENOW SEMA3G SERF2 SERINC1 SERINC3 SERPINE2 SFXN3 SGK1 SH2B3 SH3BGRL3 SH3PXD2A SHE SHISA5 SHOC2 SHROOM4 SIGIRR SKI SLC14A1 SLC16A9 SLC18B1 SLC38A2 SLC44A2 SLC48A1 SLC6A6 SLK SMAD6 SMS SORBS2 SOX17 SOX18 SOX5 SPAG9 SPRY4 SPTAN1 SPTBN1 SQLE SREBF2 SRP14 SSH2 SSUH2 ST8SIA4 STING1 STK10 STX12 SULF1 SYNE1 SYNGR2 SYNPO SYT11 TAGLN2 TBC1D1 TBX3 TCN2 TECPR1 TES TGFBR1 TGFBR2 TGOLN2 THBD THSD4 THSD7A TIE1 TIMP3 TLE4 TLE5 TM4SF1 TM9SF3 TMA7 TMBIM6 TMEM100 TMEM109 TMEM178A TMEM184B TMEM47 TMEM50A TNFAIP1 TNFRSF25 TNS3 TPM3 TPRG1L TPST2 TRAK1 TRIM2 TRIM8 TRIOBP TSHZ2 TSPAN13 TSPAN2 TSPAN3 TSPAN9 TSPO TTLL7 TTYH3 TUBA1A UACA UBE2E3 UNC5B UQCR11 UTRN VAMP8 VAT1 VEGFC WASF2 WDR1 WSB2 XPR1 YIPF4 YWHAB YWHAH YWHAZ ZC3HAV1 ZDHHC20 ZDHHC9 ZFHX3
Column: mmc6.xlsx-Generic_endothelial_cell_4-gene

Genes (623): ABCA1 ABHD5 ABI3 ACP5 ACSL1 ADA2 ADAP2 ADGRE5 ADGRG6 ADM AIF1 AKAP13 AKIRIN2 AKR1B1 ALB ALDH1A1 ALDH2 ALOX5 ANKRD22 AOAH AP1S2 APBB1IP APH1B APOC1 APOE APOL6 AREG ARHGDIB ARL4A ARL4C ARL6IP1 ARPC1B ARPC3 ARPC5 ARRB2 ARRDC3 ASAH1 ATG3 ATP1B1 ATP1B3 ATP6V0B ATP6V0E1 ATP6V1B2 AVPI1 AXL B2M BASP1 BCL2A1 BHLHE40 BID BIN2 BIRC3 BLVRA BLVRB BRD2 BRI3 BST2 BTK BTNL9 C1QA C1QB C1QC C1orf162 C1orf54 C2 C3AR1 C5AR1 C5AR2 CALCOCO2 CALHM6 CARD16 CASP1 CASP4 CAT CAVIN2 CBR1 CCDC88A CCL3 CCL3L3 CCL4 CCL4L2 CCNH CCR1 CD14 CD163 CD1C CD209 CD300A CD302 CD33 CD37 CD4 CD48 CD52 CD53 CD5L CD63 CD68 CD72 CD74 CD82 CD83 CD84 CD86 CDC42SE2 CEBPB CEBPD CELF2 CETP CFD CFP CHCHD10 CHCHD2 CHKA CHMP1B CIMAP1B CISD2 CITED2 CLEC10A CLEC12A CLEC2B CLEC4A CLEC4E CLEC7A CLIC2 CLK1 CMTM7 CNDP2 CNPY3 CNTRL COMT CORO1A CORO1B COTL1 CPM CPVL CREBL2 CREBRF CREG1 CREM CRYL1 CSF1R CSF2RA CSF3R CST3 CSTA CTSB CTSC CTSD CTSH CTSL CTSS CTSZ CXCL12 CXCL16 CXCL2 CXCL8 CXCR4 CYBA CYBB CYP1B1 CYRIA CYRIB CYTIP DAPK1 DAZAP2 DDIT4 DDX3X DHRS3 DMXL2 DNAJA1 DNAJB1 DNAJC15 DNPH1 DOCK10 DOCK2 DOCK8 DOK2 DPP7 DPYD DRAM2 DUSP1 DUSP2 DUSP6 EBI3 EFHD2 EIF4A3 ELF1 ELL2 EPB41L2 EPB41L3 EPSTI1 EREG ERP29 ERP44 ETS2 ETV5 EVI2A EVI2B FABP5 FCER1A FCER1G FCGR2A FCGR3A FCGRT FCN1 FERMT3 FGD2 FGD4 FGL2 FGR FKBP5 FMNL1 FNBP1 FNIP2 FOLR2 FPR1 FPR3 FRMD4B FTH1 FTL FUCA1 FUOM FYB1 GAA GADD45B GATM GBP1 GBP2 GBP4 GCA GIMAP4 GIMAP7 GLIPR1 GLRX GMFG GNS GPNMB GPR137B GPR183 GPR34 GPR65 GPSM3 GPX1 GPX3 GRB2 GRINA GRN GSAP GSTK1 GSTO1 HAVCR2 HBEGF HCAR3 HCK HCLS1 HCST HERPUD1 HIF1A HIGD2A HLA-A HLA-B HLA-C HLA-DMA HLA-DMB HLA-DOA HLA-DPA1 HLA-DPB1 HLA-DQA1 HLA-DQB1 HLA-DRA HLA-DRB1 HLA-DRB5 HLA-E HLA-F HMOX1 HNMT HNRNPU HSP90AA1 HSPA1A HSPA1B HSPA6 HSPD1 HSPH1 ID2 IER3 IER5 IFI16 IFI27 IFI30 IFI35 IFI44 IFI44L IFI6 IFIH1 IFIT1 IFIT2 IFIT3 IFNGR1 IGSF6 IL10 IL10RA IL13RA1 IL18 IL1B IL1RN INPP5D INSR IQGAP2 IRAK3 IRF2 IRF2BP2 IRF7 IRF8 IRS2 ISG15 ISG20 ITGB2 ITLN1 ITM2B ITPR2 JAML JCHAIN JDP2 KCNMA1 KLF6 KLF9 KYNU LACTB LAMTOR4 LAP3 LAPTM5 LCP1 LCP2 LGALS2 LGALS3 LGALS3BP LGALS8 LGALS9 LGMN LILRB1 LILRB2 LILRB3 LILRB4 LILRB5 LIMS1 LIPA LRRC25 LST1 LY6E LY86 LY96 LYN LYSMD2 LYVE1 LYZ M6PR MACROH2A1 MAF MAFB MARCHF1 MARCO MAT2A MBD2 MCL1 MCOLN1 MERTK METRNL MFSD1 MIS18BP1 MMP19 MNDA MPEG1 MPHOSPH6 MPP1 MRC1 MS4A4A MS4A6A MS4A7 MSR1 MSRB2 MT-CO1 MT-CO3 MT-ND1 MT1E MT1F MT1G MT1M MT1X MT2A MTSS1 MX1 MX2 MYO1F MZB1 N4BP2L1 NAAA NABP1 NAGK NAMPT NCF1 NCF2 NCF4 NCKAP1L NDST3 NDUFA13 NFKBIA NFKBID NINJ1 NINJ2 NLRP3 NMI NPC2 NPL NR1H3 NR4A1 NR4A2 NUDT16 NUP214 OAS1 OAS2 OAZ1 OGFRL1 OSBPL11 OSTF1 OTULINL P2RY13 PABPC1 PABPC4 PARP14 PARP9 PARVG PDE4B PDE4DIP PDK4 PER1 PFDN5 PFKFB3 PHACTR1 PHC2 PIK3AP1 PILRA PKIB PLA2G7 PLAAT3 PLAAT4 PLAC8 PLAUR PLCG2 PLD3 PLEK PLIN2 PLSCR1 PMAIP1 POLE4 POU2F2 PPT1 PRDM1 PRKCB PRNP PRR13 PSAP PSMB10 PSMB8 PSMB9 PSME1 PSME2 PSTPIP2 PTEN PTGER4 PTK2B PTPN6 PTPRC PYCARD PYGL RAB20 RAB31 RAB32 RAB8B RABGAP1L RAC2 RASGEF1B RASSF4 RBM47 RBP7 RCSD1 REL RGCC RGL1 RGS1 RGS10 RGS18 RGS2 RHOG RILPL2 RIPK2 RNASE6 RNASET2 RND3 RNF13 RNF130 RNF144B RNF149 RNF213 S100A11 S100A12 S100A8 S100A9 SAMD9L SAMHD1 SAMSN1 SAP30 SAT1 SCARB2 SCIMP SDC3 SDCBP SDS SELENOP SELL SELPLG SERP1 SERPINA1 SERPINB9 SERPING1 SH3BP5 SH3TC1 SHTN1 SIAH2 SIGLEC1 SIGLEC7 SIRPA SKAP2 SLA SLC15A3 SLC1A3 SLC20A1 SLC31A2 SLC40A1 SLC4A7 SLC7A7 SLC7A8 SLC8A1 SLCO2B1 SMAP2 SMCHD1 SMIM30 SMPDL3A SNX10 SNX6 SNX9 SOAT1 SOD2 SP110 SPI1 SPTLC2 SQOR SRGN ST6GAL1 STAT1 STC1 STK17B STX11 STXBP2 SUCNR1 SULT1A1 SUSD6 SYAP1 SYNGR2 TAOK3 TAP1 TBXAS1 TFEC TFRC THEMIS2 TIMD4 TIPARP TIPE2 TKT TLR2 TLR4 TMBIM6 TMEM123 TMIGD3 TMSB4X TMT1A TNFAIP2 TNFAIP3 TNFRSF14 TNFRSF1B TNFSF10 TNFSF13B TPP1 TRA2B TRIM14 TRIM22 TSC22D3 TXNIP TYMP TYROBP UBE2D1 UBE2L6 UCP2 UNC93B1 UPP1 UQCRB VAMP8 VCAM1 VEGFA VMO1 VMP1 VSIG4 VSIR WAS WIPF1 WWP1 XAF1 ZBTB16 ZEB2 ZFAND5 ZFP36 ZFP36L2 ZNF331
Column: mmc6.xlsx-Kupffer_Macrophage_1-gene

Paper: PMC11046210 (part 1 of 3)
